Source: Rummagene, which extracts columns of genes from supplementary tables. Genes are given as human symbols even where the study used another organism, and not in the table's order.

Genes (5): F10, F11, F12, F8, F9
Column: cimb-45-00233.nxml--ID
Caption: and the standard deviation value (STD). The results are presented in Table 1 and **Table 2**  Results of the multipeak function test with 30 dimensionsF8F9F10F11F12F13

Paper: PMC10136724
